Paper: PMC5467885
Gene lists read by software from the paper's tables and supplementary files (Rummagene). Names were converted to human gene symbols, whatever the organism studied; row order is not kept.

Column: v1.xml-Table_III-Markers
Genes (7): CD80, CD81, CD83, CD86, CX3CR1, FCGR1A, SELL

Column: v1.xml-Table_IV-Gene_Symbol
Genes (17): CCL2, CCL7, CCL8, CCR1, CCR5, CCR7, CKLF, CMKLR1, CMTM3, CMTM4, CXCL1, CXCL10, CXCL11, CXCL2, CXCL3, CXCL9, CXCR4

Column: v1.xml-Table_V-Gene_Symbol
Genes (42): BIRC3, BNIP3L, CCL2, CCL4, CCL7, CCR7, CCRL2, CD47, CMKLR1, CXCL1, CXCL10, CXCL16, CXCL2, CXCL3, CXCL6, CXCR4, FAS, FCGR1A, FCGR3A, FPR3, ID2, IFNGR2, IL15, IL4R, IL6, IRAK3, IRF5, IRF7, JAK2, JUP, NOD2, RUNX3, SLAMF7, SOCS3, STAT1, STAT2, TAP1, TAP2, TAPBP, TLR7, TLR8, TRADD
